Gene lists read by software from the paper's tables and supplementary files (Rummagene). Names were converted to human gene symbols, whatever the organism studied; row order is not kept.

Genes (5): BCL2, BIRC2, XIAP, GAPDH, PIK3CA
Column: ECAM2013-461487.pdf-1-Gene; ECAM2013-461487.nxml--Gene
Caption: primers were synthesized by Sangon Bioteck (Shanghai, China). The primer sequences are shown in **Table 1**  List of primer sequences for RT-PCRCyclin D1XIAPcIAP1SurvivinBcl-2BaxPIK3CAGAPDH

Paper: PMC3722980
